Gene lists read by software from the paper's tables and supplementary files (Rummagene). Names were converted to human gene symbols, whatever the organism studied; row order is not kept.

Genes (5): AQP1, ELANE, CASP4, GNE, BSG
Column: 13071_2019_Article_3473.nxml--State
Caption: From **2**  Top geographical sources of imported dogsNMTXOKCOKSNELA

Paper: PMC6501459
